Paper: PMC10668374
Source: Rummagene, which extracts columns of genes from supplementary tables. Genes are given as human symbols even where the study used another organism, and not in the table's order.

Column: 40246_2023_556_MOESM1_ESM.docx-0-Gene
Caption: those with possibly solved 54 cases (40%) with 66 variants in 33 genes. Table **1**  Additional file 1: Table S1. List of variants identified in families considered to be solved. Table S2. Hearing Loss Panels
Genes (30): ACTG1, AIFM1, ATP6V1B1, CABP2, CDH23, COL11A1, COL2A1, COL4A4, COL4A5, EYA1, GATA3, GJB2, LARS2, LRP2, MYO15A, MYO6, MYO7A, OTOF, OTOG, OTOGL, PCDH15, RTN4IP1, SIX1, SLC26A4, SUMF1, TBC1D24, TMC1, TMPRSS3, USH2A, WFS1

Column: 40246_2023_556_MOESM1_ESM.docx-1-GENEDX
Genes (145): ABHD12, ACTB, ACTG1, ADCY1, ADGRV1, AIFM1, ALMS1, ANKH, ATP6V1B1, BSND, CABP2, CACNA1D, CCDC50, CD164, CDC14A, CDH23, CEACAM16, CHD7, CIB2, CLDN14, CLIC5, CLPP, CLRN1, COCH, COL11A1, COL11A2, COL2A1, COL4A3, COL4A4, COL4A5, COL4A6, CRYM, DCDC2, DIABLO, DIAPH1, DIAPH3, DNMT1, DSPP, EDN3, EDNRB, ELMOD3, EPS8, ESPN, ESRRB, EYA1, EYA4, FGF3, FGFR1, FGFR2, FGFR3, FOXI1, GATA3, GIPC3, GJA1, GJB2, GJB3, GJB6, GPSM2, GRHL2, GRXCR1, GSDME, HARS1, HARS2, HGF, HOMER2, HSD17B4, ILDR1, KARS1, KCNE1, KCNJ10, KCNQ1, KCNQ4, KITLG, LARS2, LHFPL5, LRTOMT, MARVELD2, MCM2, MITF, MSRB3, MT-CO1, MYH14, MYH9, MYO15A, MYO3A, MYO6, MYO7A, NDP, NLRP3, OPA1, OSBPL2, OTOA, OTOF, OTOG, OTOGL, P2RX2, PAX3, PCDH15, PDZD7, PJVK, PMP22, PNPT1, POLR1D, POU3F4, POU4F3, PRPS1, PTPRQ, RDX, RIPOR2, S1PR2, SALL1, SEMA3E, SERPINB6, SIX1, SIX5, SLC17A8, SLC26A4, SLC26A5, SLC33A1, SLITRK6, SMPX, SNAI2, SOX10, SOX2, STRC, SYNE4, TBC1D24, TBX1, TCOF1, TECTA, TFAP2A, TIMM8A, TJP2, TMC1, TMIE, TMPRSS3, TNC, TPRN, TRIOBP, TSPEAR, USH1C, USH1G, USH2A, WFS1, WHRN

Column: 40246_2023_556_MOESM1_ESM.docx-1-BLUEPRINT
Genes (212): ABHD12, ACTG1, ADCY1, ADGRV1, AFG2A, AIFM1, ALMS1, ANKH, ARSG, ATP2B2, ATP6V1B1, ATP6V1B2, BCS1L, BDP1, BSND, BTD, CABP2, CACNA1D, CATSPER2, CCDC50, CD151, CD164, CDC14A, CDC42, CDH23, CDK9, CDKN1C, CEACAM16, CEP250, CEP78, CHD7, CHSY1, CIB2, CLDN14, CLIC5, CLPP, CLRN1, COCH, COL11A1, COL11A2, COL2A1, COL4A3, COL4A4, COL4A5, COL4A6, COL9A1, COL9A2, COL9A3, CRYM, DCAF17, DCDC2, DIABLO, DIAPH1, DIAPH3, DLX5, DMXL2, DNMT1, DSPP, EDN3, EDNRB, EIF3F, ELMOD3, EPS8, EPS8L2, ESPN, ESRRB, EYA1, EYA4, FDXR, FGF3, FGFR3, FITM2, FOXI1, GATA3, GIPC3, GJA1, GJB2, GJB3, GJB6, GPSM2, GRHL2, GRXCR1, GRXCR2, GSDME, HARS1, HARS2, HGF, HOMER2, HOXB1, HSD17B4, ILDR1, KARS1, KCNE1, KCNJ10, KCNQ1, KCNQ4, KIT, LARS2, LHFPL5, LMX1A, LOXHD1, LRP2, LRTOMT, MAN2B1, MANBA, MARVELD2, MET, MGP, MITF, MPZL2, MSRB3, MT-ATP6, MT-ATP8, MT-CO1, MT-CO2, MT-CO3, MT-CYB, MT-ND1, MT-ND2, MT-ND3, MT-ND4, MT-ND4L, MT-ND5, MT-ND6, MYH14, MYH9, MYO15A, MYO3A, MYO6, MYO7A, NARS2, NDP, NLRP3, OSBPL2, OTOA, OTOF, OTOG, OTOGL, P2RX2, PAX3, PCDH15, PDE1C, PDZD7, PEX1, PEX26, PEX6, PISD, PJVK, PNPT1, POLR1C, POLR1D, POU3F4, POU4F3, PRPS1, RDX, RIPOR2, RMND1, RPS6KA3, S1PR2, SALL1, SALL4, SEMA3E, SERPINB6, SIX1, SIX5, SLC17A8, SLC19A2, SLC22A4, SLC26A4, SLC26A5, SLC29A3, SLC33A1, SLC52A2, SLC52A3, SLITRK6, SMAD4, SMPX, SNAI2, SOX10, STAG2, STRC, SUCLA2, SUCLG1, SYNE4, SYT2, TBC1D24, TBL1X, TCOF1, TECTA, TFAP2A, TIMCC, TIMM8A, TJP2, TMC1, TMEM132E, TMIE, TMPRSS3, TNC, TPRN, TRIOBP, TRMU, TSHZ1, TSPEAR, TUBB4B, TYR, USH1C, USH1G, USH2A, VCAN, WBP2, WHRN, XYLT2

Column: 40246_2023_556_MOESM1_ESM.docx-1-SEMA4
Genes (91): ACTG1, ADGRV1, AIFM1, CACNA1D, CCDC50, CDH23, CEACAM16, CIB2, CLDN14, CLRN1, COCH, COL11A2, DIABLO, DIAPH1, EDN3, EDNRB, ESPN, ESRRB, EYA1, EYA4, GIPC3, GJB2, GJB6, GPSM2, GRHL2, GRXCR1, GSDME, HARS1, HGF, ILDR1, KARS1, KCNQ1, KCNQ4, LHFPL5, LOXHD1, LRTOMT, MARVELD2, MITF, MSRB3, MYH14, MYH9, MYO15A, MYO3A, MYO6, MYO7A, OPA1, OTOA, OTOF, OTOG, OTOGL, P2RX2, PAX3, PCDH15, PEX1, PEX10, PEX14, PEX16, PEX19, PEX2, PEX5, PEX6, PEX7, PHYH, PJVK, POU3F4, POU4F3, PRPS1, PTPRQ, RDX, SERPINB6, SIX1, SIX5, SLC26A4, SMPX, SOX10, STRC, TBC1D24, TECTA, TIMM8A, TMC1, TMEM126A, TMIE, TMPRSS3, TPRN, TRIOBP, TSPEAR, USH1C, USH1G, USH2A, WFS1, WHRN

Column: 40246_2023_556_MOESM1_ESM.docx-1-BMGDL
Genes (118): ABHD12, ACTG1, ADCY1, AIFM1, ALMS1, BSND, CABP2, CACNA1D, CATSPER2, CCDC50, CD164, CDC14A, CEACAM16, CEP78, CHD7, CIB2, CLDN14, CLIC5, CLPP, CLRN1, COCH, COL11A1, COL11A2, COL2A1, COL4A3, COL4A4, COL4A5, COL9A2, CRYM, DCDC2, DIABLO, DIAPH1, EDNRB, ELMOD3, EPS8, ESPN, ESRRB, EYA1, EYA4, FOXI1, GATA3, GIPC3, GJB1, GJB2, GJB3, GJB6, GPSM2, GRHL2, GRXCR1, GRXCR2, HARS1, HARS2, HGF, HSD17B4, ILDR1, KARS1, KCNE1, KCNJ10, KCNQ1, KCNQ4, KITLG, LARS2, LHFPL5, LOXHD1, LRTOMT, MARVELD2, MASP1, MITF, MSRB3, MYH9, MYO15A, MYO3A, MYO6, MYO7A, NARS2, NLRP3, OSBPL2, OTOF, OTOG, OTOGL, P2RX2, PAX3, PDZD7, POU3F4, POU4F3, PRPS1, PTPN11, PTPRQ, RIPOR2, ROR1, SERPINB6, SIX1, SIX5, SLC26A4, SLC52A2, SMPX, SNAI2, SOX10, STRC, SYNE4, TBC1D24, TECTA, TFAP2A, TIMM8A, TJP2, TMC1, TMIE, TMPRSS3, TNC, TPRN, TRIOBP, TSPEAR, TWNK, USH1C, USH1G, USH2A, WFS1, WHRN

Column: 40246_2023_Article_556.nxml--Family_origin
Caption: 68 (50%) Hispanic and 68 (50%) Non-Hispanic. The racial diversity of the population included **1**  Overall distribution of probands and identified gene variantsVietnam and IndiaAfrican American/USACOL11A1EYA1OTOFp.Arg656Glyfs*10OTOGLRTN4IP1p.Tyr297CysMYO15Ap.Trp2689Glyfs*49ColombiaCABP2COL2A1COL4A4GATA3GJB2p. Ser199Phep.Gly12Valfs*2MT-RNR1MYO7Ap.Glu1842fsc.2348delGOTOGPCDH15p.Arg1293TrpSTRC and CATSPER2SUMF1p.Trp180LeuTBC1D24p.Arg214HisTMC1p.Ser647ProTMPRSS3USH2AEurope/ItalyAIFM1CDH23p.Asp1200TyrCOL4A5LARS2LRP2MYO6SLC26A4p.Leu236ProWFS1Mitochondrial genome
Genes (27): AIFM1, CABP2, CDH23, COL11A1, COL2A1, COL4A4, COL4A5, EYA1, GATA3, GJB2, LARS2, LRP2, MYO15A, MYO6, MYO7A, OTOF, OTOG, OTOGL, PCDH15, RTN4IP1, SLC26A4, SUMF1, TBC1D24, TMC1, TMPRSS3, USH2A, WFS1
